Gene lists read by software from the paper's tables and supplementary files (Rummagene). Names were converted to human gene symbols, whatever the organism studied; row order is not kept.

Genes (8): AFF3 BSCL2 FBXL19 MCL1 MIER2 MMP24 TGM2 VSX1
Column: KEPI_18_2214394.nxml--Gene_symbol
Caption: significant CpG sites associated with cardiovascular death (i.e., cases vs. controls) are listed in **Table 2**  Top 10 most significant CpG sites associated with cardiovascular death based on the genome-wide suggestive threshold at p-value of 5.0 × 10−5FBXL19VSX1MIER2MMP24BSCL2-MCL1AFF3TGM2

Genes (9): ACOT7 ASB18 HDAC4 LETMD1 LILRB2 MIER2 PKDREJ TRPM8 WLS
Column: KEPI_A_2214394_SM2873.docx-2-Gene_symbol
Caption: Supplemental Material  Click here for additional data file

Paper: PMC10202091
